Paper: PMC4793762 (part 2 of 2)
Gene lists read by software from the paper's tables and supplementary files (Rummagene). Names were converted to human gene symbols, whatever the organism studied; row order is not kept.

Column: 13104_2016_1976_MOESM1_ESM.xlsx-OC_0_1_correlation-element_2
Genes (180): TGFB2, CCL1, GDF10, IL25, TNFSF18, BMP8A, BMP1, TNFSF4, CXCL3, GDF9, CCL2, CCL16, ADA2, IFNA4, INHBA, CTF1, LEFTY1, FASLG, XCL1, IL36RN, GDF15, EFEMP1, CXCL9, IFNB1, CCL18, FLT3LG, CCL8, IL36A, MIF, IL33, IFNW1, CLCF1, INHA, CXCL8, IL37, CX3CL1, GREM2, CSF3, IL17B, CER1, BMP8B, SECTM1, CCL20, IL10, BMP2, IL21, CXCL2, LIF, IL2, CCL5, IL19, IFNA6, CXCL12, IFNA5, BMP15, IL16, PF4, EBI3, IL36G, FAM3C, PPBP, CMTM6, TNFSF10, CXCL11, TXLNA, EDN1, IL9, GRN, CD320, TNF, IFNA14, CXCL13, IFNA8, KITLG, HMGB1, IL12A, TNFSF13, IFNG, WNT1, AREG, EGF, OSM, BMP10, CNTF, IL24, CSF1, CXCL10, IFNA21, GDF11, IL26, IL15, PF4V1, CXCL14, CCL4, GREM1, BMP5, IL1B, CCL24, TNFRSF11B, LTA, ANGPTL3, CSF2, LTB, TNFSF14, LEFTY2, IFNA7, IL3, CCL3, IL18, GDF2, MSTN, IL23A, IFNA2, IL6, IFNA1, CCN2, TNFSF8, CSPG5, IL22, DKK1, BMP4, BTC, IL32, IL11, CCL22, NRG1, CKLF, GDF3, CCL13, THPO, WNT7A, CLEC11A, CXCL6, C5, CD70, IFNA16, IL12B, CRLF1, SCG2, WNT2, CCL7, IL17A, WNT5A, CXCL5, NDP, FGF2, VEGFA, SLURP1, CD40LG, TNFSF12, CCL21, TNFSF11, TNFSF15, THNSL2, TGFB1, CCL19, IFNA17, CXCL1, BDNF, SPP1, TNFSF9, IFNA13, IL13, NAMPT, BMP7, IL7, CCL27, GDF5, CCL25, CCL17, BMP6, IL5, CCL14, PGF, IL1A, CCL23, GPI, IL4, INHBB, IFNA10

Column: 13104_2016_1976_MOESM1_ESM.xlsx-OC_0_05_correlation-element_1
Genes (171): CXCL6, IL21, CCL8, IL25, IL2, CSPG5, ADIPOQ, IFNA7, AREG, IL19, GREM1, CMTM6, CXCL13, PGF, PPBP, CX3CL1, IFNW1, BMP8A, EFEMP1, CCL4, BDNF, IL3, IL26, IL9, IL15, CXCL1, MIF, IL36RN, INHA, GPI, BMP2, ANGPTL3, IL18, CCL25, CRLF1, CXCL14, AMH, IL6, CCN2, CCL19, AMELX, IL36A, CCL21, IFNA6, CSF1, CXCL2, LTA, GDF15, CKLF, SECTM1, IL7, CCL18, BMP10, CLCF1, CCL1, BMP1, CTF1, C5, FLT3LG, GDF11, FASLG, WNT7A, IL37, CCL11, IL1A, CXCL11, IFNA5, CER1, IL12B, IL33, CSF2, IFNA14, BMP15, CSF3, SPP1, IFNB1, BMP4, TGFB2, IL17A, CCL13, BTC, IL12A, BMP3, CCL22, EDN1, IL32, CD40LG, IFNA13, TGFB1, GDF3, IL16, IL11, BMP6, NDP, CXCL9, INHBB, BMP7, IFNA1, TXLNA, GREM2, ARTN, ADA2, CD320, AMBN, SCG2, CCL3, CXCL12, MSTN, CXCL10, CCL17, CD70, FGF2, IL10, IFNG, IL23A, DKK1, GDF5, GRN, CCL24, PF4, CCL5, THPO, THNSL2, INHBA, IL22, CLEC11A, IFNA2, CXCL5, FAM3C, AGT, CCL20, CNTF, CXCL8, GDF9, CCL27, CCL16, EGF, CXCL3, CCL2, IFNA8, CCL14, NRG1, PF4V1, CCL7, AIMP1, LTB, IL36G, IFNA16, BMP5, GDF2, NAMPT, IL4, IFNA4, HMGB1, TNFSF4, TNFSF13, LEFTY2, IL17B, IL24, KITLG, IFNA21, IFNA10, EBI3, IL13, BMP8B, LIF, CCL23, IL1B, IFNA17, IL5, GDF10

Column: 13104_2016_1976_MOESM1_ESM.xlsx-OC_0_05_correlation-element_2
Genes (178): IL37, IFNA4, EFEMP1, TNFSF8, BMP1, IL21, XCL1, SPP1, NDP, CCL14, IFNA16, CXCL6, IL19, BMP15, CCL8, TNFSF4, GREM1, PF4, CMTM6, CKLF, ANGPTL3, CSF3, CXCL11, CCN2, CCL24, DKK1, MSTN, TNFSF9, CCL27, PF4V1, CSPG5, IFNA5, CCL13, CCL18, IL9, CCL4, CLEC11A, CSF1, IFNA7, CCL5, THPO, CLCF1, IL7, SECTM1, EBI3, IL36A, OSM, FAM3C, TGFB1, IL15, BTC, GDF2, MIF, CD320, CCL21, CCL3, IL24, IL4, IFNA14, CXCL8, EDN1, IL13, IL10, IL12A, IFNA17, IFNA10, GRN, FGF2, IL33, IL3, CCL23, IFNA8, WNT7A, IFNG, CD70, SCG2, CXCL2, TNFSF18, GDF10, CXCL14, TNF, LTA, IFNB1, CSF2, VEGFA, TNFRSF11B, IL17A, WNT1, TXLNA, CRLF1, IL5, BMP8B, IFNA21, CCL16, BMP4, IL6, IL1A, LTB, GDF5, NRG1, IL26, CD40LG, LEFTY2, GDF15, LEFTY1, NAMPT, CXCL1, CXCL9, ADA2, CER1, PGF, GDF9, WNT2, IFNA2, CXCL13, IL23A, TNFSF13, IL16, CXCL10, IFNA6, IFNA1, LIF, HMGB1, IFNW1, BMP5, FLT3LG, IL1B, CCL22, CCL25, EGF, INHBA, CCL7, CCL2, IL11, IL22, TNFSF14, TNFSF10, TNFSF12, INHBB, WNT5A, BMP6, CXCL12, GPI, BMP8A, BMP7, IL36G, CCL1, TNFSF11, C5, IL32, GREM2, CTF1, CX3CL1, IL25, CXCL5, KITLG, TNFSF15, BDNF, CCL17, IFNA13, IL18, SLURP1, BMP10, THNSL2, TGFB2, INHA, CCL19, IL36RN, IL12B, IL2, GDF3, GDF11, FASLG, PPBP, CNTF, BMP2, CCL20, CXCL3

Column: 13104_2016_1976_MOESM1_ESM.xlsx-OC_0_01_correlation-element_1
Genes (168): CTF1, GREM2, CCL22, ANGPTL3, CCL1, IFNA6, CXCL2, CXCL1, IFNA14, IL9, IFNA17, GDF15, IL32, BMP3, IFNA16, CCL17, IL16, NAMPT, IL36RN, MSTN, LTA, IL36A, CCN2, TNFSF13, IL10, CX3CL1, CSF2, CSF1, CCL14, CLCF1, IL25, GPI, CCL25, IL17B, IL37, IL17A, IL13, IFNA10, IL22, CCL20, EFEMP1, SPP1, IL12B, CXCL12, BMP5, AMH, IL24, CCL3, GRN, AIMP1, IL1B, AMELX, INHBA, IFNA4, IL21, CCL13, IL3, LEFTY2, CD40LG, INHA, GDF3, BMP8B, GDF9, IL7, CXCL10, CD320, BMP8A, IFNA13, CCL19, TNFSF4, IFNA5, FGF2, GDF5, CXCL5, IFNA8, CXCL3, THPO, CCL23, CXCL13, TGFB2, GDF2, CXCL8, CCL24, IL36G, BTC, IL12A, CXCL11, BMP2, BMP6, IFNA1, CCL7, BDNF, IL5, IL2, IFNG, CCL18, IFNA21, AGT, FASLG, SCG2, CRLF1, CSF3, IL19, CCL4, EDN1, CNTF, TGFB1, IL18, BMP15, NDP, DKK1, CER1, AMBN, PPBP, IL33, BMP4, CCL27, C5, CCL11, GDF10, CCL2, BMP10, EGF, FAM3C, EBI3, CCL5, ARTN, IFNW1, NRG1, BMP7, GDF11, IL15, CCL8, IL4, CCL16, CXCL6, PGF, TXLNA, CSPG5, LTB, INHBB, CCL21, KITLG, CMTM6, CD70, GREM1, SECTM1, CLEC11A, ADA2, IL11, IL26, AREG, IL23A, THNSL2, BMP1, LIF, IFNA7, MIF, IL6, IFNA2, FLT3LG, IL1A, IFNB1, HMGB1, ADIPOQ, PF4, CKLF, CXCL14

Column: 13104_2016_1976_MOESM1_ESM.xlsx-OC_0_01_correlation-element_2
Genes (175): CXCL9, TNFSF18, CCL17, LEFTY1, CCL1, IL15, IL17A, TNFSF10, CCL25, GPI, IL18, PPBP, IL12B, INHA, IL9, GDF3, CXCL10, IL25, CCL16, CCL7, ADA2, SPP1, BMP15, OSM, IL22, CSPG5, NDP, THNSL2, IL12A, CCL22, CSF1, TNFSF15, IFNA1, IFNA16, BMP4, CD320, KITLG, TNFSF4, FAM3C, TNFSF9, EBI3, PGF, IFNA14, GDF9, IFNA10, CXCL11, CRLF1, DKK1, MIF, IL36A, IFNW1, IFNA13, CCL4, GDF10, CXCL12, TNFSF8, TGFB1, WNT2, INHBB, GDF5, TXLNA, CXCL3, BDNF, IL23A, GREM2, CCL14, IL32, IL10, IL6, IL19, IL36RN, WNT5A, BMP10, IFNA4, BMP8B, VEGFA, CCL8, C5, IL5, IFNG, BMP1, CXCL2, FLT3LG, TNFSF13, BMP2, TNFSF12, CCL27, TNFRSF11B, IL1A, CXCL1, IFNA5, IL3, TNFSF14, IL36G, IL37, GREM1, SCG2, IL21, GRN, FGF2, CTF1, IL24, CD70, SLURP1, IL1B, CXCL14, IL2, GDF15, HMGB1, CCL3, CCL19, CER1, IL4, CCL5, IL26, BMP7, IL33, CCL2, CXCL6, CMTM6, CCL23, WNT7A, CLCF1, IL11, TGFB2, SECTM1, LTB, EFEMP1, IL13, CX3CL1, LIF, NAMPT, NRG1, GDF11, IL16, IFNA7, CXCL13, WNT1, EDN1, IFNA8, TNFSF11, IFNA2, BMP8A, CSF3, CD40LG, CCL18, GDF2, IFNB1, PF4V1, CCN2, EGF, IFNA6, XCL1, LEFTY2, IFNA21, THPO, CCL24, TNF, IL7, CCL13, ANGPTL3, CXCL5, CCL21, CKLF, BTC, FASLG, CXCL8, BMP5, CLEC11A, INHBA, IFNA17, LTA, CNTF, CSF2, MSTN

Column: 13104_2016_1976_MOESM1_ESM.xlsx-LC_0_1_correlation-element_1
Genes (181): AMELX, NRG1, MSTN, HMGB1, IL32, EFEMP1, GDF3, AREG, CCL22, LTB, CSF2, IL2, IL24, IL12A, IL10, CD70, CCL19, IL1A, BMP8A, SECTM1, AGT, INHBB, CSF1, IFNB1, FAM3C, PPBP, IFNA16, CXCL11, BTC, GPI, CLCF1, CCL18, CCL23, CCL1, CCN2, IL3, GDF2, IL4, IL16, IL25, CXCL9, IFNA8, CD40LG, BMP5, CCL7, IFNW1, CXCL8, TNFSF9, BMP8B, KITLG, BMP7, PF4V1, BMP4, GREM1, IL19, AMBN, GDF5, BMP3, TNF, CXCL3, CD320, CXCL12, IL26, ARTN, THNSL2, CXCL1, CCL11, CX3CL1, IL36G, IL37, AMH, TXLNA, CCL24, GREM2, CSPG5, EDN1, LEFTY2, FGF2, OSM, IL17B, CCL25, CSF3, IL15, INHBA, BMP2, IL18, GRN, TNFSF8, CXCL10, LEFTY1, TNFSF12, C5, IL5, IFNA1, IL6, GDF10, CCL3, GDF9, GDF11, CXCL13, CER1, CLEC11A, PF4, SLURP1, DKK1, CXCL14, SCG2, IFNA6, WNT1, BMP15, IFNA5, IFNA4, IL36A, IFNA2, CCL21, CXCL6, IFNA14, CCL2, TNFSF14, CCL4, FLT3LG, BMP1, CKLF, TNFSF18, ADA2, CCL8, AIMP1, BMP10, IL9, PGF, IL13, IL36RN, TGFB1, LTA, INHA, EBI3, CCL20, GDF15, CTF1, CNTF, IFNG, IFNA7, CMTM6, IL23A, IFNA21, LIF, IFNA13, ANGPTL3, NAMPT, IL1B, IFNA10, EGF, TNFRSF11B, CCL16, CCL17, THPO, CCL5, IL12B, CCL27, CXCL5, BMP6, FASLG, CRLF1, CXCL2, TNFSF4, IFNA17, IL11, IL17A, IL22, TNFSF15, IL21, BDNF, IL7, CCL14, ADIPOQ, MIF, CCL13, NDP, TNFSF10, TGFB2, IL33

Column: 13104_2016_1976_MOESM1_ESM.xlsx-LC_0_1_correlation-element_2
Genes (180): MIF, IL18, CXCL5, TNFSF18, MSTN, CXCL6, INHA, LIF, IL12B, GREM2, BDNF, CCN2, IFNW1, IL11, IFNA14, CCL4, IL15, IL24, CD40LG, CLEC11A, CLCF1, IL36G, SCG2, IL4, IL16, IL1B, IL17A, IFNA6, CRLF1, IL21, CSF2, CXCL2, FGF2, CMTM6, GDF10, CXCL11, IL25, GDF2, BMP10, IL1A, GPI, BMP1, TNFSF14, IL9, CXCL14, IL13, IFNA4, BMP5, KITLG, GDF15, FLT3LG, BMP7, BMP8B, IL6, BMP8A, TGFB2, CER1, ARTN, CD70, CXCL1, CXCL13, IL2, IL36A, IFNA2, CSF1, CCL7, CXCL9, C5, IL5, TXLNA, CCL2, CXCL8, NAMPT, TNFSF13, PF4, TNFSF11, GRN, CCL3, TNFSF15, IFNA21, CXCL12, CX3CL1, IL19, CCL24, BMP6, GDF11, IL36RN, CXCL10, XCL1, CCL22, IL12A, GDF3, CCL5, VEGFA, GREM1, FAM3C, THPO, NDP, BMP4, TNFSF4, LTA, EDN1, ANGPTL3, DKK1, CCL17, OSM, TNFSF10, GDF9, BMP15, CCL18, CCL25, IL22, BMP3, SECTM1, IFNG, WNT1, EFEMP1, LEFTY1, CCL27, CCL11, GDF5, IFNA8, TNFSF9, LEFTY2, BTC, CTF1, INHBB, CCL14, HMGB1, PGF, IL7, IL26, IL17B, CSF3, SPP1, CSPG5, SLURP1, WNT2, CCL21, IL37, BMP2, EGF, TNFRSF11B, PPBP, CCL23, EBI3, CCL13, IFNA17, IL23A, THNSL2, CCL16, CCL19, TNF, IL10, WNT7A, IFNA13, TNFSF8, NRG1, PF4V1, ADA2, LTB, IL3, IFNA1, AMELX, IL33, IFNA7, TGFB1, INHBA, CKLF, CCL8, FASLG, IFNB1, IFNA10, WNT5A, IFNA5, TNFSF12, IFNA16, CNTF, IL32, CXCL3

Column: 13104_2016_1976_MOESM1_ESM.xlsx-LC_0_05_correlation-element_1
Genes (174): WNT1, IL22, AMH, IFNA10, EFEMP1, NDP, ADA2, GREM1, IFNA14, CCL4, IL7, CCL27, GDF11, BDNF, FASLG, FAM3C, PF4, IFNA4, CCL1, GDF10, IL11, CCL8, IFNA8, TNFSF14, CER1, ADIPOQ, CRLF1, PPBP, CXCL1, SECTM1, CXCL2, BMP2, GDF5, CXCL10, IL36RN, CCL22, GREM2, BMP7, GDF9, BMP15, CCL2, CCL16, IL1A, CCL18, MIF, IL36G, GDF2, CCL23, IL36A, BMP8B, IL12A, IL9, INHA, IFNA21, BMP4, KITLG, CLEC11A, CX3CL1, CXCL3, BMP5, TGFB1, CCL3, CSF3, CCL19, CKLF, CD320, CXCL9, IL21, AMBN, IFNB1, IL17A, IL15, CXCL13, CXCL11, IFNA1, GDF15, CCL17, TNFRSF11B, IL23A, CNTF, IL37, TNFSF10, EDN1, LEFTY2, IFNA17, IFNA13, CCL7, FLT3LG, CXCL12, NAMPT, EBI3, IL10, TNF, CXCL14, IFNA5, IL17B, AREG, CSF1, CCL21, C5, IL26, IL2, GPI, IFNA7, CCL20, ARTN, SCG2, IL4, FGF2, THPO, CCL14, GDF3, IL3, IL13, OSM, LTA, IFNA6, GRN, IFNA2, SLURP1, ANGPTL3, CCL25, CXCL8, LTB, CCN2, CD40LG, PF4V1, CXCL5, INHBA, IFNA16, IL12B, BMP10, CSF2, NRG1, IL1B, IL5, CCL5, EGF, CCL24, CTF1, TNFSF9, CSPG5, IFNG, IL16, CXCL6, IL6, CCL13, BTC, BMP1, TNFSF4, TNFSF15, IL18, CMTM6, IL24, CLCF1, AMELX, AGT, TNFSF12, MSTN, IL33, BMP8A, IL19, LIF, CD70, DKK1, CCL11, IFNW1, INHBB, IL32, TNFSF8, BMP3, PGF, AIMP1, BMP6

Column: 13104_2016_1976_MOESM1_ESM.xlsx-LC_0_05_correlation-element_2
Genes (175): XCL1, IL33, CCL19, CCL21, CXCL14, IL26, BMP8B, IFNA21, CXCL12, TNFSF18, BMP7, CCL16, TNF, EGF, IFNA6, SECTM1, INHBB, IFNA16, IL6, IL1B, CNTF, CXCL11, LTA, WNT7A, EFEMP1, IL23A, THNSL2, PF4V1, NRG1, CMTM6, WNT1, BMP8A, TNFRSF11B, IL12B, IL2, MSTN, CCL17, IFNA7, IL11, CCL2, CXCL2, NDP, VEGFA, HMGB1, IFNA14, AMELX, CLCF1, GDF15, CCL7, IL37, IFNA4, CCL14, GDF11, LIF, IL9, IL7, IFNA13, INHBA, CCL13, TNFSF13, TGFB2, NAMPT, BMP15, CCL4, C5, TXLNA, CCN2, IL17B, IL15, CLEC11A, CCL18, GDF5, BTC, BMP2, GRN, IL13, DKK1, BMP3, FGF2, CXCL3, TNFSF11, CXCL8, CSPG5, PPBP, LEFTY1, MIF, IL10, IL18, IL16, IL25, IFNA2, CCL3, IFNW1, CCL11, CCL25, IL36A, CRLF1, LEFTY2, EDN1, TNFSF4, GREM2, CXCL10, IL24, CER1, CD70, CD40LG, TGFB1, FASLG, ANGPTL3, IFNB1, CXCL5, TNFSF12, IL32, IL17A, CCL5, ARTN, CXCL9, IL36RN, INHA, GDF9, CXCL13, LTB, IFNA5, BMP4, TNFSF15, BMP10, SLURP1, SPP1, IL5, CCL8, TNFSF10, PGF, CCL23, THPO, GDF3, IL36G, GDF10, IL19, PF4, CSF2, EBI3, TNFSF8, IFNA1, CSF1, WNT2, SCG2, IL21, CCL22, CKLF, IL4, CSF3, WNT5A, IL3, FLT3LG, GPI, CCL24, BDNF, CXCL1, IFNG, ADA2, BMP5, TNFSF9, CXCL6, OSM, TNFSF14, IL12A, CX3CL1, CTF1, GREM1, FAM3C, KITLG, GDF2, IFNA17, IL22, IL1A

Column: 13104_2016_1976_MOESM1_ESM.xlsx-LC_0_01_correlation-element_1
Genes (158): CCL27, ADA2, CCL17, IFNW1, CER1, CXCL13, CCL16, TNFSF4, CCL11, BMP6, CXCL2, CX3CL1, IL1A, MIF, CD320, CXCL14, THPO, IFNA7, CXCL8, BMP4, CXCL5, GDF2, LEFTY2, TNFSF8, IL15, IL4, SECTM1, BDNF, IFNA8, AREG, GDF15, IL10, CXCL10, AMELX, CSF2, CCL25, CCL21, CLCF1, FASLG, GDF9, CSF1, BMP7, EGF, CSPG5, CXCL1, ADIPOQ, AIMP1, BMP2, IFNA4, BMP1, GREM1, CCL3, CNTF, BMP3, BMP5, BMP8A, TNFSF12, ANGPTL3, CSF3, BMP8B, CCL22, BTC, IL36A, IFNA1, CCL1, CCL4, IL17B, IL22, GREM2, TNFSF10, CMTM6, LTA, IFNA10, INHBB, IL21, SLURP1, GRN, IFNA5, CCL5, DKK1, IFNA13, CKLF, CCN2, IL3, GDF11, INHBA, IL9, SCG2, C5, CCL20, FAM3C, IFNA2, TNFSF9, CXCL3, IL19, CXCL12, IL17A, EFEMP1, INHA, IL37, IL5, CD40LG, IL24, TNFRSF11B, IL23A, IL36G, CRLF1, AGT, GPI, IFNA17, CLEC11A, CTF1, CXCL11, TGFB1, CCL7, IL16, EBI3, EDN1, GDF10, WNT1, CCL14, CXCL6, CD70, IL18, FGF2, CCL24, CCL18, CCL8, CCL23, IL12B, PF4, GDF3, IL33, CXCL9, TNFSF15, CCL2, CCL13, BMP10, ARTN, AMH, LTB, IL7, IL32, MSTN, IL1B, IL11, AMBN, IFNG, IL36RN, BMP15, IL6, CCL19, FLT3LG, KITLG, IFNA14, GDF5, IFNA16, IFNA21

Column: 13104_2016_1976_MOESM1_ESM.xlsx-LC_0_01_correlation-element_2
Genes (163): SECTM1, EGF, CXCL5, CX3CL1, IL6, CCL23, CXCL13, CCL5, MIF, GPI, IFNA17, TGFB1, IFNA7, MSTN, GDF3, IL18, SPP1, IL36RN, TNFSF10, NDP, IFNG, CCL22, NRG1, FLT3LG, CCL18, GREM1, PF4V1, CCL21, BMP15, TGFB2, CLEC11A, HMGB1, CCL3, WNT1, LTB, FGF2, BMP8B, GDF15, IFNA4, IL22, IL36G, CSF1, IFNA2, IL1A, CXCL3, BDNF, WNT2, THPO, TNFRSF11B, BMP3, GREM2, GDF10, CCL13, INHA, CCL4, IL23A, CXCL6, AMELX, CCL8, BMP8A, TNFSF15, CCL19, CCN2, CCL25, PF4, CCL11, BMP7, IFNA14, TNFSF13, IL9, CXCL12, IL7, CXCL8, INHBA, CXCL11, TNFSF12, GDF5, IL1B, CLCF1, THNSL2, CCL2, IFNA16, BMP10, IL36A, IL25, IL10, IL12B, CTF1, WNT5A, PGF, IL26, SCG2, IL16, GDF11, EDN1, TNFSF9, BMP5, TNFSF14, C5, TNFSF11, IL24, TXLNA, EBI3, CXCL14, LEFTY2, IFNW1, IL21, ADA2, LTA, IL33, IL13, CSF2, LIF, IL17A, FAM3C, KITLG, XCL1, IL4, VEGFA, OSM, CCL17, CD40LG, IFNB1, CXCL10, IL15, IL12A, IL19, CD70, GDF2, CXCL1, TNFSF8, IL32, CCL7, CCL14, BTC, IFNA21, CKLF, CRLF1, IL2, TNFSF18, IFNA5, CSPG5, CNTF, WNT7A, SLURP1, CMTM6, PPBP, CCL24, IFNA13, BMP2, IL37, EFEMP1, NAMPT, GRN, CER1, TNFSF4, CSF3, CXCL9, IL3, IL11, INHBB, CXCL2, IL5
